Source: Rummagene, which extracts columns of genes from supplementary tables. Genes are given as human symbols even where the study used another organism, and not in the table's order.

Genes (7): CDH1, CDH5, EFNB2, MKI67, MPO, PECAM1, TJP1
Column: NIHPP2026.08.24.745299V1-supplement-1.pdf-3-Target

Paper: PMC13585022
